Paper: PMC11815988
Gene lists read by software from the paper's tables and supplementary files (Rummagene). Names were converted to human gene symbols, whatever the organism studied; row order is not kept.

Column: animals-15-00385.nxml-Table_1-Candidate_Gene_s
Genes (10): SPMAP2L, PRTG, IDO2, SCFD2, KLHL2, ARL11, TEC, SLAIN2, RORA, ADAM18
